Paper: PMC8980103
Source: Rummagene, which extracts columns of genes from supplementary tables. Genes are given as human symbols even where the study used another organism, and not in the table's order.

Column: 12276_2022_Article_740.nxml--Gene_symbol
Caption: as TDS, ERK and RAS oncogenic activity scores, extrathyroidal extension, and lymph node metastasis, 2**1**  Twenty-three ES events showing significant correlations with the TDS, ERK score, or RAS scoreraNUMA1LSRTUBB3KIAA1217ARPC1BCACNB3SSBP3DYSFLUC7LCADM1SSBP4TBC1D15ITGB4PCYT2EXOC7SH3BP1MROH1ARHGAP17OSBPL3UNC5BCCNDBP1ABLIM1SYTL2
Genes (23): ABLIM1, ARHGAP17, ARPC1B, CACNB3, CADM1, CCNDBP1, DYSF, EXOC7, ITGB4, KIAA1217, LSR, LUC7L, MROH1, NUMA1, OSBPL3, PCYT2, SH3BP1, SSBP3, SSBP4, SYTL2, TBC1D15, TUBB3, UNC5B
